Gene lists read by software from the paper's tables and supplementary files (Rummagene). Names were converted to human gene symbols, whatever the organism studied; row order is not kept.

Genes (7): TAS2R5 TAS1R2 TAS2R4 TAS2R3 TAS1R1 TAS1R3 TAS2R1
Column: peerj-08-9828-s004.xlsx-Field_2_Mogi_Mirim-Unnamed_14; peerj-08-9828-s004.xlsx-Field_3_Pedra_Preta-Unnamed_12
Caption: The raw data show all data collected from soybean plants at the harvest moment for each cultivar.These data were used for statistical analysis to compare the agronomic traits for each cultivar  Click here for additional data file

Paper: PMC7469931
